Source: Rummagene, which extracts columns of genes from supplementary tables. Genes are given as human symbols even where the study used another organism, and not in the table's order.

Genes (6): PDZK1, SLC22A12, GCKR, HNF4A, SLC2A9, ABCG2
Column: fphar-16-1647264.nxml-TABLE_1-Gene

Paper: PMC12833252
